Paper: PMC8970612
Source: Rummagene, which extracts columns of genes from supplementary tables. Genes are given as human symbols even where the study used another organism, and not in the table's order.

Column: mmc2.xlsx-S5-Official_gene_symbols
Caption: Multimedia component 2
Genes (69): ACE, ACE2, ACHE, ACTC1, ADAM17, AGTR1, AGTR2, AKR1B1, APLN, APLNR, AR, ARHGEF15, ATP6AP2, C4A, CCL17, CCL2, CD5, CHD1, CLTRN, CREBBP, CTSC, CTSL, DDX53, EGF, ERG, ESR2, ESRRA, FOXG1, GFM1, GGH, GTF2H2, HEMGN, IL10, IL6, IMPACT, INAFM1, JTB, KLK4, LDLR, LRPAP1, MAML2, MAP3K7, MAPK3, MMP9, MSMP, MX2, NAA50, NCBP3, NLRP3, NOS2, PARP1, PIK3CA, PLXNB1, PPP1R1A, PSAT1, PTEN, SLC33A1, SLC39A6, SLC6A19, SMARCD1, SWI5, TGFB1, TMPRSS13, TMPRSS2, TP53, UBA3, UBTF, UGT1A7, VIPR1
